Gene lists read by software from the paper's tables and supplementary files (Rummagene). Names were converted to human gene symbols, whatever the organism studied; row order is not kept.

Genes (157): GNAS, COL6A5, ZNF804B, DNAH7, PAXIP1, MED12L, TGFBR2, PDS5B, HUWE1, MACF1, PAPPA2, FSIP2, PCDH11X, ABCA13, MGAM, TP53, TTN, HERC2, AHNAK, RP1, SPTBN4, TCHH, MUC17, DNAH5, NSD1, PLXNA2, PCDHA7, DST, HMCN1, XIRP2, CNTN6, ADGRB3, VPS13B, FAM135A, RYR2, DCHS2, SACS, STXBP5L, DYNC2H1, SMARCA4, NOTCH1, SYNE1, TENM4, RYR1, USP34, RELN, HYDIN, RTN1, BIRC6, SORCS1, ADGRV1, CMYA5, LRRIQ1, OPA1, MYO18B, PCLO, SPTA1, COL11A1, NOTCH3, FRYL, CSMD3, HDAC4, PIK3CA, LRP1B, FREM2, RIMS2, PRDM9, PDZD2, VPS13C, CACNA1C, CEP152, EYS, NCKAP5, MDN1, SETD2, CDH10, DCC, ZNF292, NAV3, CSMD1, OBSCN, PLXNB2, DNAH9, PTCH1, DNAH3, ATRNL1, KIF26B, MAP1B, CPAMD8, ZFHX4, PTPRT, PLEC, EP300, TNN, FAM135B, AHNAK2, LAMA5, DOCK10, AMOT, MUC5B, DPP6, NEB, NFE2L2, KIF20B, ZNF831, HERC1, DNAH10, KMT2A, DNAH8, FLNC, SYNE2, LRP6, CSMD2, PIGN, CEP290, TRRAP, MYH2, CREBBP, USH2A, SCN1A, LRBA, APOB, MROH9, DPP10, ASXL1, RNF213, FRY, FAT3, MYH13, ZNF750, CNTNAP5, RUNX1T1, WDR81, UNC13C, ATM, LRFN5, DMD, PKHD1L1, DOCK2, FAT4, MUC16, FMN2, KALRN, FLG, PLXND1, LTBP1, CELSR2, SPEF2, KMT2C, PCDH15, DIDO1, ACACA, ACACB, PRKDC, SPEN, CACNA1A, FAT2
Column: supp_gr.239244.118_Supplemental_Table_S3.xlsx-Supplemental_Table_S3-Supplemental_Table_S3_Gene_enrichment_analysis_for_identified_signatures_in_ESCC
Caption: Supplemental Material

Genes (810): DOCK3, BAZ2B, OR4A5, PCLO, RSPH10B, SPTA1, FRYL, HERC2, RIMBP2, L3MBTL4, OPA1, CNTNAP5, DCSTAMP, PAPPA2, SPATA31A6, SORCS3, SLITRK3, TSC1, PTPRD, PCDH11X, IGF2R, MTCL1, PLCL1, ERBB2, CHL1, FRY, GPATCH8, MAST1, DNAH6, NRXN1, PRAG1, ROBO1, HDLBP, UNC13C, COL6A3, CELSR2, CACNA1E, STARD13, DDX60, KCNT2, DOCK1, SCN8A, TOPBP1, CEP152, ZEB2, ALK, DCLRE1C, CNTN5, TRPM1, SKIDA1, ABCC9, HERC1, MUC5B, CNTN6, CYLC1, DNAH1, PCDH9, GCC2, DPP10, DYNC2H1, GRM4, PDZD2, INPP4A, BNC1, CPNE8, COL6A1, VCL, SCN9A, NETO1, DSCAM, NFASC, TENM1, GALNT17, PXDNL, DCHS2, SCN1A, CHD7, HYDIN, NPAP1, NCAPD3, ZNF425, FIGN, MYH13, FMN2, DAAM2, FAT2, ANK2, CPS1, ZNF667, MYH15, DOCK4, ADAMTS16, SPEF2, KMT2A, ATF7IP, DIDO1, GCN1, KIDINS220, SSH2, SLC8A1, ACTN2, TRIML2, KAT6A, DCLRE1A, NCAM2, CD109, CUL9, PLXNA4, MAP1B, KAT2B, SNTG2, KSR2, AFF2, OR13C2, CHD3, COL1A2, YEATS2, CSMD3, RIMS2, APC, ARAP2, ADGRL2, DLEC1, REV3L, FAM47C, EPHB1, SDK1, NBEA, GRIA4, ZBTB7B, LRRK2, LRRC7, GBF1, LZTR1, PLXNA1, ZFAND4, TRERF1, LRPPRC, ANKRD30A, ADGRB3, DLC1, LRFN5, DNAH2, PTPRC, STAB2, HUWE1, LRTM1, MUC6, FN1, ABCA10, CWF19L2, DMXL2, ADAMTS20, ITPKB, DCC, UBE3B, TOP2B, AKAP9, THSD7B, GABRA2, MXRA5, PLEC, KALRN, RXFP2, MYO7A, SIGLEC1, HDAC4, PAK5, SCN10A, CACNA1D, ATRNL1, RNF17, KANK1, MAGEE2, PLXND1, NEXMIF, DNER, RET, FAM171A1, SLIT3, TTBK1, LAMB4, NME8, MSH6, DOCK2, ADGRV1, TUBA3C, TSHZ3, ARHGAP28, MATN4, NOTCH3, TGFBR2, ZNF521, FAM47A, ATP13A1, CEP290, STAB1, NAP1L3, ERN2, FRMD4A, TNKS2, ZNF804A, SPECC1L, HIVEP2, TBX5, LYST, ANKRD50, SMAD4, NEB, TRPS1, PTPRU, OR5I1, ADCY8, ARID1A, SLC27A6, CORO7, FAM135A, LRP6, PLIN4, CAD, MED12L, CACNA2D4, FBXW7, RYR3, XIRP2, MED13, PDCD11, PKD2, OR4A16, VAV1, ATP10A, EPHA3, EPHA6, MMS22L, PCNT, ST18, EPHA5, TBC1D32, ADGRL3, CNNM2, TJP1, ODAD2, MGA, DCN, KCNQ3, ASTN1, MRTFB, SAMD9L, CFTR, WDR7, CACNA1C, CTNNB1, IGFN1, EP400, LRRIQ1, COL21A1, ZNF608, ATP10D, NPHP3, KCNH1, HRNR, SYNJ1, SYNE1, NELL1, CSMD1, MROH2B, ZFC3H1, OSBPL6, SMG1, PRDM15, ZNF292, BDP1, PAXIP1, GLI3, LVRN, CPAMD8, ZNF496, DSEL, FBN1, FARP1, ZNF750, RP1L1, TTN, PKD1L1, ZNF98, CDH11, HDAC9, SLITRK1, RGPD3, NFE2L2, PLXNB1, WDR81, COL6A6, DPP6, SCN5A, NAV3, SLC9C1, HIPK2, FLNC, PPP1R3A, DNAH5, IMPG2, HMCN1, DNHD1, ADGRE1, PKHD1, FAT1, SORL1, PCDHB3, FOLH1, SEMA3A, JAKMIP2, CPXM2, ZNF677, INTS7, PKD1, OR4C16, CARS1, ABCA13, SVEP1, TSGA10, GRIK4, PPL, BRINP3, VPS13C, AKNA, OR10Z1, PRKDC, C10orf90, ESPL1, LCT, MYOM2, ZFPM2, LPIN3, GABRA1, FLG, CTNNA1, CACNA1F, PTEN, MYLK, PER2, SACS, CCDC73, CREBBP, KMT2C, THADA, JAK3, CELSR1, WWP1, MFN2, TNR, COL18A1, NUP210, NOTCH4, SPTAN1, NIPBL, SCN7A, NRXN2, TEX14, MUC16, ARHGEF18, PCNX2, CDH12, CNTNAP2, MYBPC3, PDE10A, AEBP1, CNTN4, BTAF1, ASTE1, KPNB1, LPA, MGAM, CHD8, EPB41L3, ERICH3, ARFGEF3, NRG1, SALL1, EPPK1, ELMO1, LRRTM4, ITPR1, SEMA6D, ACACB, PKDREJ, CSMD2, EYS, DEPDC5, UNC5D, SLCO3A1, TNFAIP3, SRCAP, PAK6, CLSTN2, PIK3CA, SLITRK5, DAPK1, SPAG17, UNC13A, LRRC37A3, ZMYM3, OCA2, MAML2, MTOR, CDH18, RELN, VPS13D, ZNF646, LOXL2, DNAH10, NOX3, USH2A, CNTLN, KDM4C, CENPF, PCDH20, MUC17, CDK13, DNAH7, DGKI, VWF, TRAM1L1, PIEZO2, FLRT2, LMO7, ABCA12, KIF7, PTPRS, PHLPP1, CDH9, TSC2, PALM2AKAP2, KIAA0319, PCDHA8, ADAM32, CPLANE1, GOLGB1, GUCY2C, UBR4, SETBP1, CLASP1, ATP1A2, PCDHA11, HCN1, OTOF, CHD5, OBSCN, PLCE1, GSDMC, NCOR2, COL5A1, PTCH1, TMPRSS15, MYCBP2, BCHE, COL14A1, TMEM132D, AKAP6, TRPA1, BRD4, IFT140, ECEL1, R3HDM2, NFXL1, PTPRJ, ABCA6, VPS13B, MROH9, ARID1B, ZNF676, MED12, SCNN1G, MYO18B, SRRM2, ZNF835, MYO3A, TRIOBP, FLG2, RANBP17, DSCAML1, MDN1, ADAMTS9, GRM3, GRIA1, HECW2, ANK3, TLL1, PRUNE2, DHX9, FBXO15, TNXB, NCKAP5, CACNA1A, ROBO2, OBSL1, COL11A1, USP34, SYT16, SYNRG, NES, BIRC6, SCN11A, TPTE, SEC24B, UTRN, LRP2, ZNF831, LRP4, FSTL5, RBBP6, USP6NL, MDGA2, SMARCA2, PRKD1, RUNX1T1, CHD9, LRBA, CYFIP2, SNAP91, JAKMIP3, RYR2, CCDC88A, FBN2, CHRNB1, LRP1B, MYO7B, ENTHD1, FRMD6, KCNMA1, ATP8B3, COL4A5, ZNF540, CHAMP1, FAT4, NID1, AKAP13, GRM8, SYNE2, USP24, FLT3, COL11A2, ASXL3, MYH6, SCN3A, PCDH15, SLIT2, BOD1L1, SPEN, F8, ATP8A1, TG, MYO16, SEMA5A, MYT1L, LRP1, DST, CAMTA1, DSG1, FAM13C, CTNND1, ANK1, EP300, INHBA, RNF213, LRP12, PEG3, PROX1, RFX6, MAGEB6, RGS12, ZNF43, CNTNAP4, WDFY3, PTPRT, HECTD4, LRRC32, PSMC4, TENM4, TAF1L, PRDM9, ITGA8, ACSS3, LAMA5, TLN2, NOX4, DISP3, CSF2RB, MMP16, ADAM7, SLCO1C1, MAN2B2, ACTL9, ARHGAP21, POLE, COL3A1, EPHA7, NCAPD2, ARHGAP31, NKAPL, ADAMTS12, COL12A1, CNGB3, ASPM, TENM2, FREM1, ZNF536, CYFIP1, ZNF208, FREM2, MEGF8, JARID2, COL6A5, TCHH, COL22A1, USF3, MYH7, HECW1, PEAK1, FAM135B, NRG3, NPBWR1, ANKRD36, BPTF, CNTN1, RAPGEF4, SUPT6H, NF1, DNAH9, APOB, CUBN, KIAA1755, PXDN, ANKRD30B, NAV2, DNAH8, SLC5A8, ERBB4, NBAS, SULF1, TECTA, LIMA1, ABCB1, ADAM22, PCDH18, SNTG1, STXBP5L, INO80D, ADGRG4, AHNAK2, KIF20B, SLC45A4, MED13L, DCHS1, PBRM1, FNDC1, BRCA2, DOCK10, DOP1B, KCNU1, ATP10B, CDKN2A, PARD3, ADAMTSL1, PLXNA2, FBN3, PCDHA7, MAP2, ADAMTS19, FHIP1B, PIGN, TRRAP, NLGN1, CFH, PNISR, DNAH11, NIN, MYH1, ABCC5, RBM27, ACACA, CNTN3, UNC5C, NSD1, HTT, AMOT, RIMS1, NUP153, TP53, NCOA1, PKHD1L1, CSF1R, FILIP1, DNAH12, IGSF10, BTN3A1, VCAN, SLC39A12, DMD, WDR17, CDH7, ZNF804B, GRID1, SETD2, ZC3H13, RASA1, KRT23, TSPOAP1, NOTCH1, HSPG2, TRIM49, SI, DNAH3, ARHGAP5, ADGRB2, CIC, CMYA5, FOXG1, ZNF681, PCDHA12, INF2, KMT2E, NALCN, CACNA1H, GRM1, TTK, GNAS, MYH10, CHRM2, DLG2, KCNJ12, AHNAK, CRB1, FRAS1, DOP1A, EGFLAM, MTUS2, SIPA1L1, PLXNB2, ZFHX3, SPTBN4, PDS5B, FAT3, CD1E, FSIP2, OR5L2, MACF1, SETX, RIPOR2, PIKFYVE, PGBD1, USP29, CRMP1, RICTOR, TYRO3, EVC2, CABIN1, IVL, PCNX3, TRHDE, RP1, FANCM, AFF3, SMARCA4, POSTN, ZFHX4, PCDH17, MYO15A, SORCS1, RFX7, ATM, AGBL1, XDH, RYR1, MPDZ, CACNA1I, GREB1, KIF26B, LAMA1, UBR1, LTBP1, MYH14, BLTP1, INSR, RASGRF1, PPFIA2, ETAA1, CDH10, ASXL1, RTN1, ASTN2, MYH2, PCDHA13, ARID4B, ADAMTS2, ZNF644, MAGEE1, PREX2, DYNC1H1, KCNH8, FCGBP, SLCO1B3, TRPM3, MYOM1, TNN, MICAL2, SMC2, INTS8, PCDHB8, NBEAL2
Column: supp_gr.239244.118_Supplemental_Table_S4.xlsx-Supplemental_Table_S4-Supplemental_Table_S4_Differentially_mutated_genes_between_ESCC_and_EAC
Caption: Supplemental Material

Genes (25): TET2, SMC3, TP53, BRINP3, SMC1A, KRAS, IDH1, U2AF1, KIT, PTPN11, WT1, DNMT3A, ASXL1, RUNX1, NPM1, RAD21, EZH2, TTN, STAG2, IDH2, PHF6, FLT3, CEBPA, PLCE1, NRAS
Column: supp_gr.239244.118_Supplemental_Table_S6.xlsx-Supplemental_Table_S6-Supplemental_Table_S6_Genes_mutated_in_mutually_exclusive_and_co-occuring_manner_in_AML; supp_gr.239244.118_Supplemental_Table_S6.xlsx-Supplemental_Table_S6-Unnamed_1
Caption: Supplemental Material

Paper: PMC6211645
